Paper: PMC10076316 (part 1 of 2)
Source: Rummagene, which extracts columns of genes from supplementary tables. Genes are given as human symbols even where the study used another organism, and not in the table's order.

Column: 41467_2023_37438_MOESM4_ESM.xlsx-Supplementary_Data_4-Unnamed_5; 41467_2023_37438_MOESM6_ESM.xlsx-Supplementary_Fig_7-Unnamed_5
Caption: We detected 20**1**  Supplementary Dataset
Genes (13): NUP98, KAT6A, SPTBN1, MN1, TPM3, ZFTA, EP300, KMT2A, BCOR, TCF3, CBFB, EWSR1, FUS

Column: 41467_2023_37438_MOESM4_ESM.xlsx-Supplementary_Data_4-Unnamed_6; 41467_2023_37438_MOESM6_ESM.xlsx-Supplementary_Fig_7-Unnamed_6
Caption: We detected 20**1**  Supplementary Dataset
Genes (17): CXXC5, MLLT1, ETV6, ERG, PATZ1, CCNB3, NTRK1, MYH11, FLI1, HLF, BPTF, MAML2, EP300, ATF1, MLLT3, NCOA2, ALK

Column: 41467_2023_37438_MOESM4_ESM.xlsx-Supplementary_Data_5-Unnamed_4
Caption: We detected 20**1**  Supplementary Dataset
Genes (9): ZNF384, GNG2, ZFP36L2, SVIL, NCOA5, ALK, SIRAL1, RELA, MLLT11

Column: 41467_2023_37438_MOESM4_ESM.xlsx-Supplementary_Data_6-Unnamed_3
Caption: We detected 20**1**  Supplementary Dataset
Genes (7): ATXN1, NUP98, CIC, FGFR3, CBFA2T3, EP300, ZFTA

Column: 41467_2023_37438_MOESM4_ESM.xlsx-Supplementary_Data_6-Unnamed_7
Caption: We detected 20**1**  Supplementary Dataset
Genes (9): YAP1, TACC3, KDM5A, NUTM2B, RELA, BCOR, MAML2, GLIS2, FOXO4

Column: 41467_2023_37438_MOESM4_ESM.xlsx-Supplementary_Data_7-Unnamed_7; 41467_2023_37438_MOESM6_ESM.xlsx-Fig_2k-l-Unnamed_3; 41467_2023_37438_MOESM6_ESM.xlsx-Supplementary_Fig_2-Unnamed_7; 41467_2023_37438_MOESM6_ESM.xlsx-Supplementary_Fig_3e-r-Unnamed_3
Caption: We detected 20**1**  Supplementary Dataset
Genes (139): QKI, TFG, AGK, FUS, MN1, RAB10, GKAP1, STAG2, DCTN1, PID1, FGFR2, IKZF1, NRF1, CBFA2T3, KIAA1217, GOLGB1, MBNL1, TNS3, DIAPH2, RNF130, CCDC6, NIPBL, NONO, MACF1, ERC2, SQSTM1, FAM131B, AFAP1, PAG1, EEF1G, MEF2D, EML4, PPP1CB, ARHGEF2, SS18, DDX3X, ALK, HSPA8, HNRNPA2B1, NUP214, KLHL7, RUNX1, BRD9, NPM1, STRN3, HEY1, MYB, MTMR2, PAX7, PSPC1, DDX3Y, CCDC88A, ACIN1, GSN, NUP98, DEK, EBF1, LMNA, TAX1BP1, PDGFB, KANK1, RANBP2, YWHAE, RCSD1, GOPC, NRCAM, DNAJB1, TBL1XR1, BCR, ZFTA, COL1A1, PAX3, GTF2I, PDE4DIP, FGFR1, MAP3K8, ATF7IP, NAV1, TPM3, CLIP1, PICALM, TSPAN12, HIP1, YAP1, ETV6, NCOA4, SSBP2, CLIP2, ASPSCR1, TPR, EGFR, KMT2A, RBM15, CHD7, VCL, NAP1L1, KCTD8, MLLT10, ANTXR1, MYO5A, KLF3, CIC, SET, AKAP9, PAX5, PSIP1, BICD2, PPFIBP1, BTBD1, FGFR3, CBFB, TRIM24, BEND5, JAKMIP2, NR1D1, ZC3HAV1, TEC, MYBL1, XPO1, PTPRZ1, BCAS1, TCF3, MAP2K2, SMARCA2, FYCO1, HMGA2, SFPQ, MEIS1, SNRNP70, EML1, KAT6A, PML, HNRNPH1, SLMAP, KIAA1549, EWSR1, ZCCHC8, SPTBN1, GATA2

Column: 41467_2023_37438_MOESM4_ESM.xlsx-Supplementary_Data_7-Unnamed_10; 41467_2023_37438_MOESM6_ESM.xlsx-Fig_2k-l-Unnamed_8; 41467_2023_37438_MOESM6_ESM.xlsx-Supplementary_Fig_2-Unnamed_10; 41467_2023_37438_MOESM6_ESM.xlsx-Supplementary_Fig_3e-r-Unnamed_8
Caption: We detected 20**1**  Supplementary Dataset
Genes (140): ABL2, MYH11, PDGFRB, DDX10, ZNRF3, FOXP1, MAMLD1, MLLT10, FBRSL1, KLF15, CBFA2T2, NTRK1, AFF1, NSD1, ESRRA, MYO1F, RET, TACC3, TACC1, NTRK3, SSX1, GREB1L, PRKCB, MRTFA, MET, AFF2, KHDRBS1, WT1, MAML1, CCDC28A, FNBP1, KDM2B, RAF1, USP2, MAML2, CBFA2T3, CLINT1, AFDN, NUTM1, NCOA2, INA, NFATC2, MLLT1, HLF, SKAP1, DIS3L, DAZAP1, MYBL1, GATA1, AFF3, ZEB2, ARFIP1, NUTM2B, FLT3, GLIS3, HAUS1, MLLT6, MLF1, SEPTIN6, BCL9, AUTS2, ALK, RUNX1, CSF1R, PRKACA, NUP214, NCOA1, ELF5, CREM, SARNP, FAM184B, BCOR, AFF4, FGFR1, NOL4L, PBX1, JADE2, ARHGEF37, ZFP36L2, ARID1B, NTRK2, TFE3, JAK2, CADM1, RARB, AGO1, PICALM, QKI, STX7, ROS1, SEPTIN9, ABI1, ELL, FEV, MYOCD, SEPTIN2, TNRC18, PHF23, CTNNA3, ETV6, LYN, ZFX, USP9X, RAP1GDS1, CREBBP, NFIB, ERG, PDGFB, ZNF362, KDM5A, ACTN4, LRP1, USP42, PAX5, FOXO1, BRAF, SHTN1, NCOR2, MLLT3, MATR3, SLC6A18, RELA, DACH1, HNRNPUL1, ABL1, LASP1, GLIS2, RUNX1T1, ZNF384, PRRX1, DCP1A, ZFP36L1, INO80D, BIRC6, BRWD3, ZFPM2, ZNF276, ATF1, RARA, FLI1

Column: 41467_2023_37438_MOESM4_ESM.xlsx-Supplementary_Data_8-Unnamed_3; 41467_2023_37438_MOESM6_ESM.xlsx-Fig_2h-j-Unnamed_3; 41467_2023_37438_MOESM6_ESM.xlsx-Supplementary_Fig_3a-d-Unnamed_3
Caption: We detected 20**1**  Supplementary Dataset
Genes (79): IKZF1, TEC, RBM15, NR1D1, PPP1CB, COL1A1, KMT2A, TRIM24, KIAA1549, SQSTM1, NUP98, TCF3, EBF1, CCDC88A, KAT6A, NRCAM, ZC3HAV1, NIPBL, TNS3, ALK, MEF2D, SFPQ, NAP1L1, ATF7IP, FGFR3, YWHAE, SNRNP70, CIC, SMARCA2, MACF1, CBFA2T3, HSPA8, BCOR, ASPSCR1, HNRNPH1, SET, DEK, FUS, RANBP2, RUNX1, KCTD8, MBNL1, DDX3X, FGFR1, NUP214, ETV6, EWSR1, FAM131B, ATXN1, PICALM, EGFR, MAP3K8, MYBL1, RCSD1, PAX7, SPTBN1, TPM3, GOPC, HEY1, MLLT10, GKAP1, PAX3, EP300, MN1, MEIS1, XPO1, CHD7, GATA2, VCL, NPM1, PAX5, PSIP1, ZFTA, MYB, KANK1, SSBP2, BCR, NONO, CBFB

Column: 41467_2023_37438_MOESM4_ESM.xlsx-Supplementary_Data_8-Unnamed_4; 41467_2023_37438_MOESM6_ESM.xlsx-Fig_2h-j-Unnamed_4; 41467_2023_37438_MOESM6_ESM.xlsx-Supplementary_Fig_3a-d-Unnamed_4
Caption: We detected 20**1**  Supplementary Dataset
Genes (101): FGFR1, NOL4L, BRAF, EP300, NTRK1, KLF15, QKI, ZEB2, RARA, PHF23, FLI1, NUTM2B, NUP214, STX7, BCL9, MLLT10, NTRK2, ZNF384, CREBBP, CBFA2T2, USP2, AFF1, BCOR, MAML2, AUTS2, FOXO4, MLLT1, ALK, SEPTIN6, ZFP36L1, FAM184B, PATZ1, INO80D, CBFA2T3, YAP1, AGO1, FLT3, NTRK3, RUNX1T1, AFF3, GREB1L, ETV6, PDGFB, RELA, MRTFA, MYBL1, HNRNPUL1, ZFP36L2, DACH1, RAP1GDS1, NCOA2, ZFPM2, MLLT3, ABI1, TFE3, MAML1, HLF, NCOA5, RET, ABL1, CSF1R, JADE2, ERG, BIRC6, ATF1, NSD1, NFIB, DDX10, DAZAP1, TACC1, ELL, SLC6A18, GLIS2, TACC3, USP9X, GLIS3, PDGFRB, KDM5A, USP42, BPTF, PRKCB, MLF1, RUNX1, AFDN, WT1, GNG2, SVIL, ZNRF3, CCNB3, CREM, MYH11, PBX1, KHDRBS1, GATA1, FOXO1, FBRSL1, JAK2, PRRX1, ROS1, ABL2, MLLT6

Column: 41467_2023_37438_MOESM4_ESM.xlsx-Supplementary_Data_12-Unnamed_1; 41467_2023_37438_MOESM6_ESM.xlsx-Fig_5d-f-Unnamed_1
Caption: We detected 20**1**  Supplementary Dataset
Genes (17): ERG, WT1, BCL9, FLI1, QKI, RUNX1, NTRK3, MLLT10, MYH11, BRAF, NTRK1, NOL4L, GLIS2, PDGFRB, ABL1, NSD1, MRTFA

Column: 41467_2023_37438_MOESM4_ESM.xlsx-Supplementary_Data_19-Unnamed_1
Caption: We detected 20**1**  Supplementary Dataset
Genes (69): ALK, MAML1, NTRK2, NUTM1, PDGFB, RUNX1, PAX5, PML, NUP214, ROS1, ZFTA, EWSR1, KMT2A, MET, ZNF362, RARB, NCOR2, FLI1, MYB, PDGFRB, KAT6A, PRKCB, NUP98, NPM1, AFF2, ZFP36L1, FOXO1, BCOR, NCOA2, SSX1, QKI, MN1, RBM15, ZEB2, MAP3K8, NTRK3, MLLT10, PAX3, TFE3, MYBL1, MACF1, BRAF, EGFR, ERG, CBFA2T3, CBFB, NTRK1, TCF3, PRKACA, ZNF384, SFPQ, ABL1, XPO1, RAF1, ETV6, HOXB9, NUTM2B, PICALM, RET, YAP1, ABL2, FOXO4, MAP2K2, MEF2D, PAX7, MAML2, JAK2, FUS, SSBP2

Column: 41467_2023_37438_MOESM4_ESM.xlsx-Supplementary_Data_22-Unnamed_8
Caption: We detected 20**1**  Supplementary Dataset
Genes (146): NBAS, MOB3A, GUK1, SPG21, ASPSCR1, PPP6R2, TMEM38A, NNMT, STK11, HNRNPA1L3, LBR, ARHGEF25, PXDC1, SDF2, EIF4G1, UIMC1, CCND1, CHP1, PPFIA1, ADORA1, RASSF1, MKNK2, VWA3A, TP53, USP8, B4GALT5, SKP1, UBR2, NT5C1B-RDH14, PI4KB, CXCR4, EEF1G, QKI, NT5C3A, MARCHF9, ERBB4, BCR, AEBP2, GATAD2A, TAOK1, KIF2A, SHROOM2, KIAA1549, CBFB, CPSF6, NT5C1B, CAPN15, ATAD2B, EGFL7, HOXC6, NUDCD3, ETV6, EP300, RAD18, GDAP1, GNAI1, MAP2K4, CTDSP2, KMT2A, ZBED4, SFSWAP, BIRC6, AHCTF1, TFG, RNF19A, MYT1L, TMEM117, PSPC1, SLC38A1, ARL17A, MAGI2, MORN2, LRRFIP1, EYS, CCND3, LAPTM5, ZCCHC7, PAIP2, ALG14, YPEL5, SFPQ, CHST2, PANK4, PAN3, XRCC6, FDFT1, CYBC1, IL17RD, TEX2, LZTFL1, NCOA2, PAX5, PIM3, CAMK1D, ZFAT, ARSF, EWSR1, ZNF444, B2M, PPP5C, GPSM1, LCLAT1, CFAP299, YWHAE, PHF3, RMDN2, SEMA5A, GARRE1, TMEM179B, HOXA13, KDM2B, MED1, CFAP53, CENPU, NMD3, LSM14A, SLC25A29, FAM133B, DBX2, TMEM50A, ARHGEF33, DDX39A, CAMSAP1, OSBP2, SENP2, TIMM29, UBXN7, NIPBL, TEX35, ADAMTS18, AP3D1, TPM4, TTLL1, MN1, HOXC10, RUNX1, LSP1, EZH1, TVP23C, FUS, NEDD1, RAB10, ERI1, ST7, IRAK4, GABPA

Column: 41467_2023_37438_MOESM4_ESM.xlsx-Supplementary_Data_22-Unnamed_9
Caption: We detected 20**1**  Supplementary Dataset
Genes (115): DEFB135, OXTR, NSD1, WARS1, RUNX1, TSPAN7, GREB1, TFE3, WWC3, ANKDD1A, H3-3A, TFRC, REXO1, FBXO46, SOX5, NSF, RBM15, EEF1AKMT4-ECE2, TEKT3, CLDN4, TBXAS1, CFAP54, ZMYM5, NELL2, HOXB8, BRAF, ALK, FLI1, BMP3, DDX5, CAMK2B, RIMKLB, FREM2, SELENBP1, SEPTIN9, CYP2B6, TRAF7, POU5F1B, TSSC4, KLF2, DAZAP1, NEBL, UBE2D2, ZNF799, GABPB1, SLC6A20, PTP4A1, ETV6, GPR63, ZNF787, MARS1, GNAI2, POLRMT, FYTTD1, MED20, SLC24A2, POLR3H, PINX1, TBL1XR1, NOL4L, SMYD3, ADAM11, DDX50, IPO11, AAMDC, RBM7, RELA, SPMIP7, GNAT3, TP53, FBXW10B, PAX5, EP300, TNFRSF8, CNN3, ZNRF3, ZFP36L2, SNX16, DDX1, MYH11, MKLN1, FOXO1, UQCC2, KLK12, CSNK1G2, ROS1, MYO5B, ACTL6B, RGS9, CYP27B1, AVIL, ALG14, KANSL1, GLB1, CACNA1E, ARHGEF3, POLR2G, NUTM2B, MLLT3, ATG4C, PTMA, ATP2B1, MPDZ, RHCE, FGF19, EPOR, CDK6, SKI, ABL1, HEPACAM2, AFF1, SHANK2, SCO2, TRERF1, ADGRG7

Column: 41467_2023_37438_MOESM4_ESM.xlsx-Supplementary_Data_22-Unnamed_18
Caption: We detected 20**1**  Supplementary Dataset
Genes (148): ZFAT, NEDD1, SLC38A1, VWA3A, B4GALT5, NIPBL, HOXC6, ZFTA, ADAMTS18, CAPN15, NT5C1B-RDH14, RAB10, RNF19A, EP300, CCND3, BCR, UBXN7, KIF2A, CENPU, CFAP299, TEX35, PIM3, SEMA5A, MAGI2, DBX2, ATAD2B, CXCR4, CBFB, C1orf198, LBR, RUNX1, FUS, PHF3, CAMSAP1, MOB3A, TMEM38A, SLC25A29, TMEM117, PANK4, TAOK1, BIRC6, STK11, MORN2, RASSF1, ZBED4, ADORA1, KMT2A, ARSF, PAX5, KDM2B, ARHGEF33, GPSM1, EIF4G1, PAIP2, NUDCD3, CYBC1, TMEM50A, MKNK2, PPP6R2, KIAA1549, EGFL7, LRRFIP1, QKI, GATAD2A, CAMK1D, UIMC1, IL17RD, NT5C3A, CPSF6, FDFT1, ETV6, PSPC1, HOXA13, DDX39A, ARL17A, OSBP2, NCOA2, CHST2, GDAP1, AHCTF1, RAD18, ASPSCR1, XRCC6, ALG14, GABPA, ERBB4, NBAS, SFPQ, PXDC1, SKP1, EWSR1, B2M, SDF2, YPEL5, LSM14A, RMDN2, TP53, TPM4, MN1, YWHAE, EYS, UBR2, SENP2, GARRE1, EEF1G, TIMM29, TEX2, LCLAT1, EZH1, FAM133B, TVP23C, ARHGEF25, GNAI1, MAP2K4, SHROOM2, MYT1L, PPP5C, PI4KB, NMD3, SPG21, TTLL1, HNRNPA1L3, HOXC10, AEBP2, SFSWAP, ZNF444, CCND1, GUK1, NNMT, TFG, CTDSP2, LSP1, ERI1, ZCCHC7, MED1, IRAK4, CHP1, NT5C1B, AP3D1, LZTFL1, ST7, PPFIA1, LAPTM5, USP8, PAN3, TMEM179B, MARCHF9, CFAP53

Column: 41467_2023_37438_MOESM4_ESM.xlsx-Supplementary_Data_22-Unnamed_19
Caption: We detected 20**1**  Supplementary Dataset
Genes (117): CFAP54, DEFB135, EEF1AKMT4-ECE2, DDX5, GNAT3, RUNX1, ANKDD1A, TEKT3, MKLN1, ADAM11, ADISSP, ZNF799, ZFP36L2, ARHGEF3, FBXW10B, KLK12, SOX5, TNFRSF8, ABL1, NSD1, RBM15, MLLT3, TBXAS1, CNN3, RIMKLB, ALK, FLI1, TRAF7, NSF, MYO5B, MARS1, SMYD3, ZNF787, FREM2, ETV6, HOXB8, DAZAP1, PTP4A1, FYTTD1, BRAF, HEPACAM2, CDK6, ATP2B1, PINX1, AFF1, SEPTIN9, POLRMT, REXO1, ZNRF3, SLC24A2, GREB1, NUTM2B, CSNK1G2, TFE3, CYP2B6, SCO2, AVIL, PTMA, KANSL1, SLC6A20, MED20, ACTL6B, EP300, ROS1, KLF2, OXTR, SKI, RELA, NEBL, TFRC, EPOR, ADGRG7, BMP3, ZMYM5, POLR3H, FBXO46, FGF19, CLDN4, ATG4C, CACNA1E, CAMK2B, GNAI2, TSPAN7, WARS1, MPDZ, TSSC4, UQCC2, ALG14, NOL4L, UBE2D2, TRERF1, H3-3A, TP53, FOXO1, MYH11, POU5F1B, SHANK2, SELENBP1, AAMDC, TBL1XR1, GABPB1, DDX50, CYP27B1, NELL2, RBM7, SPMIP7, WWC3, IPO11, GLB1, LOC128125822, PAX5, RGS9, RHCE, GPR63, SNX16, DDX1, POLR2G

Column: 41467_2023_37438_MOESM4_ESM.xlsx-Supplementary_Data_25-Unnamed_1
Caption: We detected 20**1**  Supplementary Dataset
Genes (67): ERG, KAT6A, MYBL1, ABL1, FOXO1, GLIS2, PAX5, EGFR, FOXO4, STAG2, RARB, NUTM1, RAF1, NUP98, ASPSCR1, CBFA2T3, EP300, RET, ZNF384, RUNX1, PML, SSX1, JAK2, CBFA2T2, PDGFB, MYB, NUP214, SFPQ, PBX1, MEF2D, PICALM, CCNB3, CSF1R, KMT2A, XPO1, YAP1, PRKACA, ZFP36L1, NUTM2B, CBFB, NCOA2, PAX3, PDGFRB, PRKCB, BRAF, ETV6, MET, ROS1, NCOR2, HLF, ZEB2, FUS, WFS1, NPM1, ZFTA, BCOR, ABL2, SSBP2, PATZ1, MAP3K8, MLLT10, RBM15, PAX7, FLI1, ALK, EWSR1, ZNF362

Column: 41467_2023_37438_MOESM4_ESM.xlsx-Supplementary_Data_26-Unnamed_1; 41467_2023_37438_MOESM4_ESM.xlsx-Supplementary_Data_27-Unnamed_1; 41467_2023_37438_MOESM4_ESM.xlsx-Supplementary_Data_30-Unnamed_2; 41467_2023_37438_MOESM4_ESM.xlsx-Supplementary_Data_30-Unnamed_3; 41467_2023_37438_MOESM4_ESM.xlsx-Supplementary_Data_30-Unnamed_4; and 1 more
Caption: We detected 20**1**  Supplementary Dataset
Genes (10): TAL1, MECOM, EPOR, LMO2, LIN28B, BCL11B, DUX4, FOXR2, MYC, CRLF2

Column: 41467_2023_37438_MOESM4_ESM.xlsx-Supplementary_Data_26-Unnamed_3
Caption: We detected 20**1**  Supplementary Dataset
Genes (177): LMO1, HOXA1, CDK6, SF1, CBFA2T3, ATG2B, CRLF2, ATXN1, HOXA5, CMSS1, P2RY8, CLMB, CTC1, HOXB6, SWSAP1, ZNF700, UBALD1, YWHAZ, CACNA2D1, JAZF1, TMCC1, ZBTB7A, CPT1A, NDUFS7, NFAT5, NRIP1, MKRN1, KDELR2, CTDP1, BCL11A, LOC102724971, CACUL1, S100A6, KLF10, WDR4, EHMT1, ZFX, NADSYN1, SNTG1, PABPC1, ZNF709, GALNTL6, NFIX, SS18L1, BCL2L2-PABPN1, HOXA6, ZBTB43, FRYL, EWSR1, MECOM, BCL11B, GIGYF2, NTAQ1, TFPI, KMT5B, HOXA3, DENND3, LYL1, PTBP1, FKTN, TAL1, LPIN1, PCBP3, MPRIP, HOXB3, HOXA11, ANGPT1, CALR, HOXA13, HNRNPF, COPG2, EPOR, CSNK1D, GATA2, ZNF44, CSF2RA, ASAP1, STIL, SNTB1, EPB41, ADGRB1, KCNJ1, ARID1B, ATP6V1H, ZNF763, URGCP-MRPS24, ZFP36L2, METAP1, ZNF564, THADA, CYRIB, PDS5B, DDAH2, PLEK, HOXB2, TRABD, HOXB7, SCAMP4, MGAT2, SRSF7, NT5C2, TLX3, HOXA10, MED14, MPP3, KBTBD2, AKAP9, PDCD4, TSNARE1, NUP98, LBH, HOXB9, TRMT1, LCOR, ZEB2, CYBA, MED12, ST3GAL1, HLA-DOA, RGL3, SDF4, PLXNB2, NIPBL, STAG2, SLC25A36, BID, MEF2A, SH2B1, USP7, CREB1, LMO2, TRPS1, FNDC3B, IREB2, HECW2, PCYT1A, WDR41, ZNF706, C8orf76, NCLN, ETV6, ANKRD11, SMARCA2, TTC23, PABPN1, MBP, MKNK1, B3GNT2, NSF, NLGN3, RIC3, EP300, EGFR, HOXB4, CD164, BLCAP, NDRG1, MTSS1, RUNX1, PLEC, NCOA1, PLD4, R3HDM1, SH3BP2, MSI2, STK33, HOXA9, FDFT1, ELMO1, RALYL, PIK3C3, ADAT3, CNN2, GON4L, NSMCE2, HNRNPK, MYC

Column: 41467_2023_37438_MOESM4_ESM.xlsx-Supplementary_Data_26-Unnamed_4
Caption: We detected 20**1**  Supplementary Dataset
Genes (259): IRF2BP2, UBAP2, KLF10, FEM1C, UBAC1, STK24, SKAP2, NFIA, PATJ, TRMT1, PLEKHO1, LARP1, LRATD2, KLHL24, SF1, JAZF1, CYRIB, CPQ, FOXR2, FOSL1, EAPP, CLVS1, CLDN11, SLC26A7, HOXA11, SRRM2, CSF2RA, NIPBL, FURIN, ELMO1, IGF1R, KLF13, LYL1, GALNTL6, HMGA2, MACROD2, TNRC18, HOXA6, CBX3, EGFR, KAT6A, TTC23, TMEM181, POU5F1B, FZD3, NSMCE2, VPS51, YPEL2, GSDMC, ZNF606, ATAD2, TRRAP, LMO1, GCNA, ZNF468, BANP, KLF11, LRRC69, MECOM, UBTF, ZC3H13, TOP2B, EPOR, MAFG, IL1RAP, EGFL7, TBC1D14, YWHAE, EEF1A1, MTRR, MYO15B, CDK6, ZMYM2, HOXA7, SLCO1B1, BMI1, AKAP17A, UTP23, TBXAS1, FXN, DCAF5, LEPROT, BZW2, ANKLE2, NRIP1, PTPN9, CRLF2, SMARCAD1, UBE2D3, RNF38, DDX5, CHD2, SYNCRIP, MIDEAS, LYPLA1, SSBP3, GNAQ, NCAPH2, MARVELD1, TNS3, ANP32A, YY1, FAM13B, TUB, HDAC9, CCNK, ATP2A3, ETV6, PRDM8, SUGP2, STIL, ANKIB1, COMMD3-BMI1, AOPEP, PIK3R1, SPEN, IGF2BP1, AAK1, ZEB2, HOXA13, CCAR1, RNF220, LRRC61, TAL1, CCDC126, ZBTB2, SEC14L1, MRTFA, ETS2, BRD4, GPS1, AKIRIN2, NUBP1, ATP6V0C, CDC16, FOSL2, PER2, MICAL1, BCL2L11, PIDD1, RIC3, LMO2, CPAMD8, OAZ1, PTH2R, ZNRF2, PBX3, SIK1, PMEPA1, GMEB1, GIT1, MYC, EIF4ENIF1, EIF4A1, TNFRSF11B, CYBA, GNAS, PKM, HNRNPU, TASOR2, CTBP1, AGO2, AGAP3, RABL2A, ARL6IP6, ZNF706, SPART, B2M, MAU2, MKRN1, VCP, ANKMY1, CXCR4, C12orf57, MYB, RERE, AKAP9, TRAPPC14, HOXA3, IKZF1, APBA2, ZNF521, ATP6V1G1, PPP2R2D, ZFAT, HOXB9, APPL1, LIN28B, SPRY2, EVX1, PDP1, SETD1A, PTMA, GSE1, SPESP1, TALDO1, FAM135B, TBCD, BCAS3, CD164, HOXA1, RGL3, GATA2, BAHD1, UBC, HOXA9, HOOK3, HOXB7, IL3RA, PEX1, NFIX, MAFK, MICALL2, HOXA5, RAB3B, REPIN1, CTDP1, CHEK1, SCO2, HNRNPK, ANGPT1, NACC1, TAX1BP1, PDZK1IP1, USP36, IGF2BP3, ARID1A, YPEL5, USP7, CAPRIN1, TMEM205, TMLHE, BCL11B, PPFIA1, KDM4C, ADAR, ZNF623, LANCL2, COQ3, NDUFS1, RUNX1, TBKBP1, HOXB5, ZNF217, CACUL1, HOXB8, HOXA10, UBB, NFE2L3, ACTB, LEPR, TNPO2, SAMD12, SOCS2, SPPL2A, HOXB2, VAV1, BBS9, HOXB3

Column: 41467_2023_37438_MOESM4_ESM.xlsx-Supplementary_Data_27-Unnamed_3
Caption: We detected 20**1**  Supplementary Dataset
Genes (435): LMO2, TMEM181, KIRREL3, HOXA2, EVX1, FRG2B, SPAG9, PCYT1A, HSP90AA1, DRC11, HOXB6, PPM1L, PNPLA4, EPOR, VPS13A, CDK6, SHROOM3, GPATCH2L, SETD3, UBALD1, HOXB7, LRRC8A, LUM, NEBL, CDC42, RGMB, SACM1L, HYCC2, WDR6, CEBPB, YWHAZ, STK33, QKI, TNNT3, TAF12, LACTB2, SYCP2L, MYCBP2, JAZF1, HOXB9, ARHGAP15, SIK1, NBDY, HOXB3, SWT1, MED14, HK2, TFPI, PNMA2, RNF166, PTK2, UNC5B, SMYD3, UQCRHL, HOXB2, EWSR1, SNX19, GSDMC, SH3BP4, PLCB3, ACSF2, RORA, METAP1, CPED1, DUS2, MMACHC, RBMS3, SLC22A25, PLEKHG6, OR9G4, MPP3, PEX6, HOXA4, CD164, TULP1, DGKI, GRAMD4, LYST, CYBRD1, BAZ1B, KLF6, GATA2, UTF1, IP6K1, ZSWIM6, ATP6V1H, ABAT, ABLIM1, ERF, HOXA6, PDS5B, STMP1, PDZK1IP1, C6orf89, DIO2, CAPNS1, THRA, EPHA3, LDAH, SAMD13, VPS13B, HOXA3, RASSF3, RSAD2, BRD3, BIRC5, SKAP2, SWSAP1, OSBPL9, MED12, FLI1, ST3GAL1, LMO1, PIK3C3, TLR3, TMC5, ILF3, PEAK1, SMIM7, RAPGEF6, SNTG1, TSNARE1, RCC1L, HOXD11, BCL11B, RGL3, KCNMA1, AKAP13, ZFP36L2, NOTCH2, ZNF124, STAG2, TMEM67, DNM1L, MRE11, MKRN1, KCNS3, H2BC12, APCDD1L, IVD, RNF34, SOCS2, GLUL, SYN1, OR9K2, SIGLEC16, AAK1, TMEM38B, PHTF2, TNNT2, LAPTM4A, RBM25, HOXA1, HAVCR2, N4BP2, COL1A2, TRABD, FRMD8, STMN3, ZNF777, ZEB2, LUC7L3, EYA3, MSI2, HOXA5, MAGEF1, ALS2CL, RAB9A, OSGEP, AGGF1, KCNJ1, SBNO2, IFT81, TEPSIN, HOXB8, PTP4A1, YWHAE, DOP1B, LAT, RBM33, POMGNT1, ITSN2, TCF3, NFIX, KMT5B, AUP1, MAGI1, CSNK1D, STK35, RTL9, CIROZ, COG5, WTAP, HDGFL3, RBMS1, FBXO3, SLC35F6, PARN, ATP6V0E1, HIP1, CYRIB, GARIN5A, LYN, PPP1R18, PLEK, CRLF2, SIRPA, GRK7, FRMD6, FOXR2, LRP1B, METTL15, DUT, PRPF38A, PAGE3, DIP2B, CLOCK, FDFT1, HOXB5, HOXB1, ETV6, KATNA1, SLIRP, SPATA17, RAB3D, SRSF3, BID, AFF3, HOXA11, ADGRL2, TMX1, CARMIL2, MOCS1, DLGAP2, TSC1, RALY, WDR47, CCDC88C, RSRC1, PTPN9, RANBP17, HLA-C, BRD7, FKTN, MICALL1, TPRKB, ASAP1, FOXN3, ROR1, MTDH, ZFPM2, NTNG1, TLX3, SUPT5H, PSMB1, TLX1, FMOD, STXBP3, MECOM, STIL, ZFP36, KCTD12, ATP2A3, ATXN1, MDN1, PAIP1, PPEF1, SART1, SLC25A6, ELF1, BCOR, CAPN5, OBSL1, TP53BP2, SH2B3, PCBP3, TAFA1, TBXAS1, GET1, AKAP9, FNDC3B, UQCRH, UNC45B, EP300, TMEM45B, CTBP2, TMEM108, HARS1, TMEM41B, SUFU, TNKS, KNDC1, SOWAHC, SPATA6, PARVA, KIF21B, GSTP1, SNX17, ZNF407, TAL2, IGH, BCL2L11, ZNF551, SSX2IP, FLNA, QRFPR, NLRC5, KCNJ3, BCL6, HGD, LCOR, CAPG, KLHL32, ASAP2, SP9, PLEC, IPO5, SCAPER, MTSS1, RAD9B, RUNDC3A, EMP3, MID1, HNRNPD, S100A6, HOXA13, GSC, EXPH5, NIPBL, ASMTL, RUNX1, CRACDL, SH3BP2, TSPAN15, TNMD, HOXB4, RBSN, RNF220, NACC1, KBTBD2, TAL1, NUP98, GALNTL6, CLK4, ABCB4, ZAR1L, PDCD2, ATF6, CIC, NRIP1, NKX2-8, ANKRD33B, NFKBIL1, TMCO4, SZRD1, NKX2-1, TRB, FSTL5, PALD1, PHC3, POTED, HOXA7, POFUT3, CELF1, TBCEL, LYL1, POLR2A, PTP4A2, MYNN, AXDND1, FHIT, DYNC2H1, RIC3, CDS1, NEIL1, NCBP2AS2, TAF7, DENND3, OR6Y1, AHNAK, CEP95, ARID1B, CPD, NET1, P4HB, BOD1L1, AKAP6, DAZAP2, NFIB, GTPBP6, NOP9, TRMT1, PREX2, RNF215, UBE2D2, CYP46A1, AMBRA1, MTHFD1L, MYC, SRP9, SLC30A9, STUM, ZNF624, ZNF775, NCAPH2, ANGPT1, HOXA9, ADGRB1, PER2, P2RY8, TMBIM6, CAPRIN1, MTCL2, RREB1, SNX6, SLCO1A2, TP53, DPEP3, ST8SIA6, ZDHHC8, BCL11A, IL2RG, ADAM32, CSF2RA, CD48, PIAS2, TRPM3, SYT4, SRPRB, MMS22L, CMSS1, BRAF, PREX1, XAB2, CMPK1

Column: 41467_2023_37438_MOESM4_ESM.xlsx-Supplementary_Data_27-Unnamed_8
Caption: We detected 20**1**  Supplementary Dataset
Genes (501): TJP1, RNF144B, ATRNL1, ANKLE2, BCL11B, TSGA10, FTO, EEFSEC, EGFR, BMI1, TAOK1, CMBL, CSMD1, RFNG, THY1, KCTD15, GINS1, MICALL2, CTBP1, NXPH1, NRIP1, RAB3GAP1, SLC38A6, LAMA1, PUM2, ELAPOR1, NPAT, FLNC, MAN2A2, STXBP1, ZBTB17, TBCA, SF1, FOXR2, UGGT1, FRG2B, TMEM205, XCL2, GPR174, BCL11A, SCFD1, FBXO42, ID4, ALDH4A1, APPL1, TRMT1, BCAS3, HOXA11, GBF1, MED14, RALYL, PDIA6, CDH4, MYNN, RADIL, TBX19, ZNF281, KCNJ1, SARDH, CCNG2, WRNIP1, PACSIN2, VAMP2, BCKDHB, MIPOL1, SNCAIP, GSDMC, LRATD2, CRLF2, SGCZ, FYB1, ANGPT1, WDR91, UFM1, TIMM29, IRF2BP2, MDGA2, PACRG, LAMB2, FURIN, IGK, PRSS38, TLX1, CAPN6, PDE1C, B3GAT3, RGPD4, MBOAT1, PDE3A, ENOSF1, ZNF660, ZNF93, DRC11, USP3, SDR16C5, FOSL1, SMIM19, TASP1, HOXB8, CCDC18, GRP, STIL, OR2G2, ODR4, ARHGEF6, PTPN23, LYZ, MAFK, LMO2, CCDC88C, SLC4A3, MYSM1, PGAP6, PACS1, FOSL2, NPM1, PRB4, APBA2, PCDHB13, SLIT2, DOCK1, CNTNAP5, ATM, PUSL1, ZDHHC3, SEC31B, OAS1, TRIQK, MINDY3, BANP, ETF1, MAGT1, RANBP17, PICALM, HOXB5, HOXB2, FNDC3B, NEFM, TRMT5, B2M, RFTN2, SMYD3, DPYD, PTP4A1, STON2, CAPRIN1, BMAL1, CAMSAP2, ZNF407, TMSB10, TTC31, CADM2, RASSF3, MAU2, BRIX1, RAB3A, SCMH1, P2RY8, SH2D4A, PPDPF, MTSS1, GPR107, CSF2RA, BIRC6, ZFP69B, PHACTR1, ZNF112, SDHC, DNAL1, BZW2, ZC3H13, NETO1, HNRNPUL1, TSPAN5, RACK1, UST, RGL3, TRIM64B, SAMD4B, COL23A1, SAMD13, ST3GAL1, HOXA4, HOXA3, HOXA6, IL3RA, ISG15, IGF2BP3, MAGI2, DCTN4, RGS5, ACTR6, LRGUK, COL12A1, ARHGEF12, HOXD4, POFUT3, CTCFL, CDK6, MDGA1, PPP2R2D, JAZF1, SZRD1, FHIT, TAL2, UCP2, CAPN15, EVX1, RARA, HNRNPU, PIK3R1, AGK, CDC14B, ABCE1, ZMIZ1, ZNF704, SUSD6, ZFYVE16, HOXA2, HMGN2, SCAF4, IGFBP5, MXD1, MAN2A1, PBX3, TNNT2, OSTM1, ITGA9, ZNF570, CLEC10A, KCTD5, MAP2K3, SSU72, LMO1, SSBP3, DRC8, CDH9, JUN, PSMD4, PCGF2, ARHGEF1, NUSAP1, SNTG1, ZNF730, SLC44A1, HIPK2, YAF2, SPEN, NKX2-5, HOXA5, TNFRSF19, FAM209B, MED12L, CCDC200, NRG1, KCNMB2, XXYLT1, ZNF746, UBR5, E2F3, CCNY, SFPQ, BRD1, ARL15, SRRM2, MYBBP1A, ST8SIA1, PGBD5, DNAH3, IL20RA, HOXB9, CD74, ETV6, HOXD9, SPEG, HAS3, PPM1H, DMD, GMPR2, GALNTL6, PPARGC1A, NR4A1, UBXN7, RBM25, EPOR, TRB, PELP1, SETD3, LIN28B, GPC6, TLE4, DNHD1, USP22, LANCL2, NDUFAF6, VAV1, IL1RAP, FAM204A, DYRK2, EML6, RBM10, CCSER1, BOD1L1, CHRNA5, ADD3, FANCM, EML1, SUPT6H, DGKI, MACF1, FAM120AOS, UBE2NL, CPED1, CMPK1, DCLRE1A, U2AF2, ARID1A, TJP2, KLHL14, ST6GALNAC3, LYPLA1, AUTS2, STMP1, HOXB3, SNX13, MAPK8, TAL1, AARS2, MECOM, KLHL24, STX8, ACTB, CCDC85B, SEC16B, MPP2, FBXO10, OR8H2, HOXA9, CMTM3, CEACAM6, PLOD1, GATA2, THBS1, PPDPFL, PLEKHA6, ZSWIM9, HOXB7, C10orf90, TMEM38B, OXA1L, NDST2, BICDL1, PLEKHM3, PLXNA4, KCNH1, PRKACB, SERINC5, KLF10, GNAI1, GNAS, HOXA10, MMP1, C1orf115, VARS1, PIK3C2A, FBXO47, RPTOR, NACC1, SLC2A5, FRMD8, HOXA7, FRG2, BUB1, CD59, ANKRD44, TAF1, SLC38A8, CD164, CHMP1A, DYRK4, AMBP, DDB2, LYL1, APLP2, CHD4, TFDP2, RAPGEF5, FIGN, SLCO1B1, RIOK3, ATP6V1H, SATB2, TNRC6B, DMRTA2, FANCC, ID1, SPEF2, KIF17, ZMYM3, BCR, SCN8A, ADARB2, ST8SIA5, SETSIP, NUP98, TMPO, CRTAP, CYRIB, APOE, NAA15, ZNF37A, DUXA, NR1D2, RGS9, M6PR, METTL21A, VASH1, ARL6IP4, C12orf56, ARL6IP6, DYNC1LI1, NFIX, SLC9A5, NOG, CXCR4, ARF5, CACNA1H, RIC3, TEX14, PDZK1IP1, STK33, PWWP2B, MGARP, MDFIC, VCP, HOXB4, ZNF83, NIPBL, SOCS2, ITGBL1, PGBD2, LRP1B, ATP13A5, RELA, MDN1, LTV1, UBXN1, RGSL1, ATP5MJ, KDM6B, SAMD14, HOXB6, GALNT18, SACK1A, DYNC2H1, IRF2BPL, HDAC9, ZEB2, TNRC6C, NSMCE2, TAX1BP1, FAM222B, RAPGEF2, IGH, PRRC2B, SBK1, NFAT5, TRIP11, ZSWIM6, MACROD2, FAH, HLA-F, AXDND1, MYC, RBBP6, ZNF648, UBAC1, MALRD1, NKX2-1, OSBPL7, MDM4, FOLR1, ST8SIA6, SINHCAF, KLF11, SLC5A8, POLR3E, HDAC4, TRA, SLC9A4, HOXA13, SMARCC2, HOXA1, TDRP, PPP1R12A, HYDIN, UNC5C, TRANK1, SAFB, MYH10, GRK5
